Source: Rummagene, which extracts columns of genes from supplementary tables. Genes are given as human symbols even where the study used another organism, and not in the table's order.

Genes (12): TGFB1, LRP5, FBN1, FN1, CSF1R, CDH11, SMAD1, MGP, IGFBP4, VNN1, DES, CTSK
Column: v1.xml-Table_1-Gene_Symbol

Paper: PMC6167754
